Paper: PMC13741760
Source: Rummagene, which extracts columns of genes from supplementary tables. Genes are given as human symbols even where the study used another organism, and not in the table's order.

Column: 13195_2026_2159_MOESM1_ESM.docx-0-Unnamed_0
Genes (11): C1QA, MMP10, TPM3, ELAVL4, GFRA2, CBLN4, SEMA3G, SEZ6L, KRT18, GRN, NPTX2
